Gene lists read by software from the paper's tables and supplementary files (Rummagene). Names were converted to human gene symbols, whatever the organism studied; row order is not kept.

Genes (23): ABCG2, ADRB2, AMD1, AR, BMPR1B, CASZ1, CDH1, CDKN2A, CLU, CXCL8, DCK, DKK1, E2F1, IL6, ITGA2, NGFR, RAD51, RUNX1, RUNX3, TNF, TP53, VASH1, WDR19
Column: fphar-07-00040.nxml--Genes
Caption: Table **1**  List of EZH2-regulated genesINK/ARFRAD51ADRB2BMPR1BCDH1DKK1DARB2VASH1CASZ1CLURUNX3NGFRHOXITGA2RUNX1MDRMRPBCRPCDKN2AE2F1Notch2TP53E-cadherinDCKAMD1WDR19c-myccyclinD1TNFIL6IL8AR

Paper: PMC4772696
